Source: Rummagene, which extracts columns of genes from supplementary tables. Genes are given as human symbols even where the study used another organism, and not in the table's order.

Genes (6): PPP1R10, S100A8, SERPINA1, RAC1, LYZ, APOC2
Column: fcvm-09-967463.nxml--Genes
Caption: WT hearts and was related to 7 genes (upregulated: 6 genes; downregulated: 1 gene; **Table 3**)  IPA analysis identifies activation of pathway for production of nitric oxide and reactive oxygen species in macrophages in MYH6-Cre-BDNF–/– heart (activation z-score = 2.65; p = 3.51E-02)APOC2LYZNCP1PPP1R10RAC1S100A8SERPINA1

Paper: PMC9433718
